Gene lists read by software from the paper's tables and supplementary files (Rummagene). Names were converted to human gene symbols, whatever the organism studied; row order is not kept.

Genes (46): ACACB, ADCY2, ADGRG1, ALMS1, ARHGAP31, ATP13A4, CABLES1, CHD9, CLASP2, CNTFR, CTDSP1, DCHS2, FXYD1, GPR37L1, GPR75, HEPACAM, HTRA1, LGI4, LRP4, LRP6, LRRC8A, MED12, MERTK, MT1A, MT1E, MT1F, MT1G, MT1M, MT1X, OPHN1, OPTN, P3H2, PDGFRB, PHYHD1, RAPGEF3, RASSF4, ROCK1, SLC25A18, SLC2A5, SLC39A12, SNTA1, TFCP2, TMT1A, TNS2, TPCN1, USP1
Column: ACEL-23-e14201-s001.pdf-0-Gene_symbol

Genes (46): ADIRF, AMOT, ARHGEF4, CAPN2, CHST11, CPM, CYP4V2, EFHD1, FAT1, FERMT2, GJA1, GLUL, HEPN1, HOMEZ, HSDL2, IGFBP7, KCNN3, LIMCH1, MAPRE1, MGLL, MT1B, NPL, PADI2, PAPLN, PFKFB3, PLXNB3, PMS1, PNRC1, PRDX6, PREX1, PSD2, RGCC, SEC14L1, SELENON, SLC14A1, SORL1, STOM, STON2, TCF7L2, TMEM176A, TMEM259, TPD52L1, TYRO3, WASF2, WIF1, ZNRF3
Column: ACEL-23-e14201-s001.pdf-1-TP53BP2

Genes (46): AHCYL1, ALG6, ARHGAP24, ATP1B2, CHPT1, CLDN5, CTSH, DOCK7, ENG, ETNPPL, EZR, GASK1B, GIMAP7, GNA12, GOLIM4, GPRC5B, GRAMD2B, GSTM5, GYS1, HBA1, ING3, KCNJ10, KLF10, MDM4, MRAS, NEK11, NPAS3, PARP4, PAX6, PDK4, PECAM1, PITPNC1, PPP1R1B, PROX1, RFTN2, RIDA, SHANK1, SLC16A1, STAT3, TAF15, TBX3, TNKS, TRPS1, TXNIP, XPNPEP3, ZNF462
Column: ACEL-23-e14201-s001.pdf-2-PTCH1

Genes (45): AAMDC, AGT, ARRDC3, ATP11C, BAMBI, BID, BMP2K, CCNB1IP1, CD58, CST3, EPAS1, EPHX1, EPS15, FAM177B, FAXDC2, GMNN, GRAMD1C, ITGB4, KCNJ16, LHFPL6, LHX2, MECOM, MLXIP, MT3, MTSS2, NFKBIA, NT5DC2, NUDT6, PLEKHG1, PLPP3, PODXL, POLR2G, PYGL, RANBP3L, RBBP8, RPS6KA2, RUBCN, S100A1, SAFB2, SDC4, SFMBT2, SLC16A1, SLC2A1, WFS1, ZFP36L1
Column: ACEL-23-e14201-s001.pdf-3-HBA2

Genes (42): ABCD2, ADAT2, AREG, ARPP21, C3orf49, CCBE1, CD274, CHI3L2, CHN2, CLUL1, DEFB106A, DEFB126, F11, GBP3, KLHL11, MAP1B, OR4C11, OR4D1, OR51G1, PANK1, PCDH11X, PDS5B, PKP4, PLCZ1, POGZ, POLR2M, PROS1, PSMD13, PTPN20, RPIA, SHCBP1, SLC12A5, SLC38A6, SPINK1, TAFA1, TBPL1, TDO2, TRMT6, TRPC5, TRPV2, UTS2, ZNF442
Column: ACEL-23-e14201-s001.pdf-4-Gene_symbol

Genes (17): CLC, EDDM3A, FAM151B, GPRASP2, HELB, LAMA1, LRRC28, PATE2, PFDN4, PRKG2, RNF17, SEMA3E, SULT4A1, TNNC1, TRPC4, TSPAN13, ZNF705G
Column: ACEL-23-e14201-s001.pdf-5-TRPC7

Genes (44): ADCY2, ADGRG1, AK1, ANKRD18B, ARAP2, CA1, CENATAC, CHD9, CHI3L1, CPB2, CYBC1, CYP2R1, FAM177B, FASTKD3, FCGR3B, GPR37L1, GPR75, GPRC5B, HEPACAM, HHATL, HTRA1, KCNJ16, LGI4, LRIG1, LRRC1, MAOB, NPL, P3H2, PADI2, PHYHD1, PLAAT4, PLXNB3, PREX1, RADX, RASGEF1B, RASSF4, RGS12, SLC25A18, SLC2A5, SLC35B2, SLC48A1, TPD52L1, TRIM9, ZGRF1
Column: ACEL-23-e14201-s001.pdf-6-Gene_symbol

Genes (46): ALG6, APLNR, ART3, ATF6B, BMP2K, CAPN2, CP, CYREN, DPYSL2, EFEMP1, EFHD1, GIMAP7, GJA1, GRIA4, IGFBP7, IGSF11, ITPKB, KATNIP, KCNJ10, KCNN3, KLHL32, LGI3, LIFR, LRIG1, MT1F, MTUS1, MYCT1, NDUFAF6, NPC1, OPTN, PCBP4, PFKFB3, RABGEF1, RPS6KA1, RRAGC, SERPINB9, SLC14A1, SLCO2B1, SORL1, TFRC, TMT1A, TOB2, TP53BP2, TYRO3, ZDHHC11B, ZFHX4
Column: ACEL-23-e14201-s001.pdf-7-SPARCL1

Genes (39): ADIRF, ALMS1, ARAP2, BAZ2B, BRICD5, CCDC88A, CD34, CHST11, CLASP2, CSNK1E, EFHC2, FRYL, GRID2, HEY2, IL13RA1, IL33R, LEAP2, LIG4, MAL, MAP3K12, MS4A7, MT1B, MT1G, MT1X, PLLP, PROX1, PTTG2, RGCC, SCRG1, SERPINA3, STOM, STON2, SUSD2, TMPRSS5, TRPS1, WFS1, WIF1, ZDHHC11, ZDHHC9
Column: ACEL-23-e14201-s001.pdf-8-MT1E

Genes (44): ARSG, CDON, CHRNA6, CRY2, CRYZ, CTSK, DIO2, DNAJA1, EFEMP2, EPGN, ERGIC2, F11, FKBP4, FOXP1, GALNT14, GOLGA6L22, GREB1, HYOU1, IHO1, LOXHD1, MAP2K6, NARS1, NIPAL2, NNAT, OSR1, PANK1, PGAP4, PNLDC1, POGZ, PTGDR, RNF17, SERPINF1, SLC38A6, SLC5A5, SLIT2, SPRY3, SPTLC3, SUFU, SWI5, TP63, TPMT, UHRF2, ZBTB10, ZNF432
Column: ACEL-23-e14201-s001.pdf-9-Gene_symbol

Genes (27): ANGPT4, C9orf72, CD83, EXT1, GALK2, GCKR, GOLGA6L6, GPRC5A, GSDME, HSPH1, KLF5, LAMA1, LAMB1, LNX2, NREP, PDK3, PPM1G, PTGR1, RETREG2, SLC22A6, SLC25A30, SSTR2, TBPL1, TSPAN18, UAP1, ULK1, ZFPM2
Column: ACEL-23-e14201-s001.pdf-10-HTT

Paper: PMC11320342
